Paper: PMC7493360
Gene lists read by software from the paper's tables and supplementary files (Rummagene). Names were converted to human gene symbols, whatever the organism studied; row order is not kept.

Column: 13062_2020_268_MOESM3_ESM.xls-ST2-Table_ST2_List_of_manually_validated_and_novel_NAUTICA_predictions_with_highest_N_12
Caption: as in NAUTICA, for consistency. The calibration of parameters is shown in Supplementary Table ST1.**2**  Additional file 3: Table ST2. List of manually validated and novel NAUTICA predictions with highest N_12
Genes (27): NCOA6, JUN, CTBP1, CBX5, KAT2B, HDAC2, RELA, EP300, NCOA1, RB1, DNMT1, EZH2, NR3C1, ATF2, MTA1, RING1, ASH2L, BRCA1, E2F1, KDM1A, BMI1, HDAC1, CEBPB, CHD4, ATM, SMARCA4, FOS

Column: 13062_2020_268_MOESM3_ESM.xls-ST2-Unnamed_1
Genes (33): EZH2, KDM1A, RNF2, MTA2, YY1, RARA, MTA1, NCOA1, STAT3, DNMT1, KAT2B, JUN, NCOR1, RB1, SP1, HDAC6, TRIM28, EP300, SMARCA4, RBBP5, RELA, MYC, SMARCB1, NR3C1, HDAC1, WDR5, TRIM25, SIN3A, SMAD2, PML, E2F1, HDAC2, FOS

Column: 13062_2020_268_MOESM4_ESM.xls-3_1_TR-ST3_1_-_Training_Dataset_TR
Caption: τL and τH in NAUTICA, we curated an initial training set (denoted TR) of **1**  Additional file 4: Table ST3. χ2 and P values according to bins for COOP versus NINT relative risk / odds ratio analysis
Genes (49): ATF3, JUND, MAP3K9, FOSL1, STAT3, THRA, E2F1, SP1, MAFG, EGR1, HBP1, PAX5, MAP3K10, HDAC1, NFE2L2, MAFK, CEBPB, HNF4A, FOSL2, PPARGC1A, EP300, BACH1, MAX, ELK4, NANOG, USF1, RB1, GATA4, ELK1, SIN3A, BRCA1, MXI1, ATF5, SPI1, REST, STAT1, HDAC2, KLF13, RXRA, ELK3, MYC, FOS, JUN, YY1, MAFF, RELA, HSF1, SRF, TBP

Column: 13062_2020_268_MOESM4_ESM.xls-3_1_TR-Unnamed_1
Genes (41): HNF4A, SREBF1, NFE2L2, JUN, CEBPB, JUND, MYC, FOXO3, E2F1, POU3F2, MRTFA, USF1, MAFF, MAP3K9, RXRA, USF2, YY1, GATA4, NKX2-5, EGR1, MAP3K10, MAX, MAFK, SIN3A, ETS1, RB1, STAT3, HDAC1, MAFG, MRTFB, RELA, FOSL1, SPI1, SRF, REST, SP1, CTCF, EP300, TBP, STAT1, NFE2L1

Column: 13062_2020_268_MOESM4_ESM.xls-3_2_TS-ST3_2_-_Test_Dataset_TS1
Genes (48): KLF1, GATA4, HNF4A, DEAF1, CEBPB, CEBPA, ARHGEF3, MEF2A, CTBP1, FOSL1, HDAC2, E2F1, NOTCH3, REPIN1, PPARGC1A, SP3, HDAC1, SREBF1, NPM1, STAT3, FOXK2, RXRA, JUN, EGR1, FOS, IRF1, RB1, HSF1, EP300, ATF3, SP1, RELA, ZFPM2, SPI1, SRF, NFE2L2, MXI1, BRCA1, EPAS1, DNMT1, HBP1, FOXA2, ELK1, BACH1, MAX, STAT1, SINHCAF, JUND

Column: 13062_2020_268_MOESM4_ESM.xls-3_2_TS-Unnamed_1
Genes (47): STAT3, MAX, E2F7, REST, KLF3, PPARGC1A, E2F4, HOXC13, FOXA2, PHB2, ZFPM2, SP1, THRA, PDX1, SREBF1, REPIN1, BRCA1, USF1, HDAC2, JUN, HDAC1, MAFG, RB1, CEBPB, EP300, RBBP7, USF2, PAX5, SMAD2, TBP, THAP1, NFYB, SMAD1, ATF3, MXI1, SPI1, HSF1, YY1, HIF1A, RELA, ZBTB2, EGR1, RXRA, HNF4A, STAT1, IRF2, GRIP1
